Gene lists read by software from the paper's tables and supplementary files (Rummagene). Names were converted to human gene symbols, whatever the organism studied; row order is not kept.

Genes (5): C2, C5, C7, PSMD1, SLC10A4
Column: 41467_2024_51723_MOESM1_ESM.pdf-62-Residue

Paper: PMC11379947
